Paper: PMC5355135
Source: Rummagene, which extracts columns of genes from supplementary tables. Genes are given as human symbols even where the study used another organism, and not in the table's order.

Column: oncotarget-08-13754.nxml--Candidate_Gene
Caption: association signals by GWAS in immune diseases were selected for analysis. A total of 5**1**  Association of immune disease susceptibility autophagy-related genes with systemic lupus erythematosusIL23RIRGMLRRK2NUPR1CCL2MTMR3
Genes (6): CCL2, IL23R, IRGM, LRRK2, MTMR3, NUPR1
